Paper: PMC11251365 (part 5 of 8)
Source: Rummagene, which extracts columns of genes from supplementary tables. Genes are given as human symbols even where the study used another organism, and not in the table's order.

Column: 12864_2024_10573_MOESM2_ESM.xlsx-b_Gene_IDs-PAL_Lavenderblush3
Genes (554): AANAT ABCC4 ABL2 ACAT1 ACBD6 ACO2 ACOX1 ACTR3B ADAM19 ADAMTS3 ADAMTS9 ADI1 ADIPOR2 ADK ADPRH ADRA1A AHCY AIMP2 AK3 AKAP8L AKNA AKNAD1 ALG1 ALG14 ALKBH4 ALMS1 ALPK1 ALX3 ANKDD1B ANKS1A ANKS3 AP3M2 ARAP2 ARFGAP2 ARHGAP29 ARHGAP42 ARHGAP6 ARL6IP1 ARL6IP5 ARPC2 ARVCF ASH2L ATAD2B ATF4 ATF7IP ATG3 ATG4C ATMIN ATOX1 ATP23 ATP5F1C ATP5MC3 ATP5ME ATP5MF ATP5MK ATP5PB ATP5PF ATP6V0C ATP6V1D ATR ATXN1 ATXN1L AXIN1 AZI2 BAMBI BASP1 BAZ1A BCCIP BCOR BECN1 BEND5 BIRC5 BLOC1S4 BRD10 BUB3 BUD31 BZW2 C1D C2CD3 CACYBP CARD19 CBR4 CCNJ CCT4 CCT8 CDAN1 CDK2AP1 CENPE CEP112 CEP164 CETN2 CFAP61 CFAP69 CFDP1 CGRRF1 CHMP2B CIAPIN1 CISD2 CKS2 CLASP1 CLDN25 CLTA CLYBL CMC2 CNIH4 CNOT11 CNTRL COL14A1 COMMD2 COMMD7 COPS4 COPS8 COPS9 COX6C COX7A2 COXFA4 CSF1 CSF2RB CSMD3 CSNK1G3 CTNNBL1 DAP3 DARS1 DBT DCAF5 DCSTAMP DCTN3 DCTN5 DDX17 DDX28 DDX47 DGKQ DHX32 DMD DNAH10 DNAI7 DNAJC25 DOLPP1 DPM1 DTD1 DTHD1 E2F1 ECD EHMT1 EIF1 EIF2B3 EIF2S1 EIF2S2 EIF3E EIF3F EIF3L EIF5 EMC2 EMC7 EMSY ENDOU ENPP7 ENTPD1 EP400 EPB41 EPB41L5 ERCC8 ERH ERLEC1 ESR1 ETFA ETS1 ETV6 EXOC7 EXOSC9 FAM114A2 FAM117B FAM177A1 FAM32A FARSB FASN FBXO45 FGF12 FGF22 FH FITM2 FKBP1B FNDC7 FOXO6 FRRS1 FRS2 GDAP1L1 GDAP2 GIN1 GLI3 GLRX2 GNA12 GORASP2 GPA33 GPN1 GREM2 GRPEL1 GRSF1 H6PD HADH HAUS2 HEATR6 HEBP2 HELZ HELZ2 HIC2 HIGD1A HIPK2 HMBS HOOK3 HPSE HRAS HS1BP3 HSD17B4 IARS2 IER3IP1 IFNLR1 IFRD1 IGDCC4 IKBKB IKZF4 IL4I1 ILKAP IMMP1L INIP INPPL1 INTS14 INTS2 IQCH IQGAP2 ISCA1 ISCA2 ITGA11 ITM2B KARS1 KATNIP KBTBD4 KCND3 KCTD15 KDM4B KHDRBS1 KHK KIAA0232 KIAA0930 KIAA1958 KIF13A KIFBP KLF11 KLHL8 KPNA6 KRTCAP2 LAMA3 LAMC2 LARP1 LAS1L LATS2 LDHB LIPH LMO1 LMOD3 LRCH3 LRIT3 LRP3 LRP4 LSM5 LSM6 LYRM4 LYVE1 LZIC MAGOH MAP1LC3B MDFIC2 MDGA2 MDH1 MDH2 ME1 MED31 MEF2D MEMO1 METAP2 MGAT3 MIER1 MLYCD MMGT1 MOCS2 MORC2 MPC2 MRPL14 MRPL16 MRPL18 MRPL23 MRPL47 MRPS17 MRPS25 MRPS30 MRPS31 MRPS35 MRPS6 MRPS9 MTERF3 MUC1 MYMK MYO19 MYO5C MYOG NAA60 NAV2 NDFIP1 NDUFA5 NDUFA9 NDUFAB1 NDUFAF1 NDUFB10 NDUFB5 NDUFS1 NDUFS3 NDUFS4 NEK9 NFAT5 NHS NIPA2 NKIRAS2 NKX2-2 NOTCH2 NPC1 NPEPL1 NPTN NRDC NRN1 NSDHL NSMF NUS1 OAZ1 OLFM1 OLIG3 ORMDL3 OSBPL3 PABPC1L PACC1 PAIP2 PAIP2B PARK7 PARL PATZ1 PDCD5 PDCD6 PDE6D PDIA2 PDP2 PEMT PFDN1 PFDN2 PGAM5 PGAP1 PGRMC1 PHC3 PHF19 PHF21B PIGO PIGZ PIK3C2G PIPOX PKD2 PLAGL2 PLCXD2 PLEKHN1 PNO1 POFUT2 POLR2F POLR2G POMGNT2 PPA1 PPARD PPCS PPDPF PPIA PPID PPP1R10 PPP1R7 PPP2R3A PRDM11 PREX2 PRKAR1A PRKRIP1 PROKR1 PRRC1 PRRC2B PSMA3 PSMA5 PSMC2 PSMC6 PTPN14 PWP1 RAB28 RAC1 RACGAP1 RAI1 RALGPS2 RASSF2 RBM45 RBX1 RELN REV3L REXO2 RFC5 RIGI RMDN1 RNF114 RNF115 RNF38 RNF43 ROMO1 RPGR RPP30 RPP38 RSPO1 RTKN2 RTN4IP1 RTRAF RXYLT1 RYBP SACK1H SAMM50 SAP18 SAT1 SCOC SCRN3 SDR42E1 SELENOK SELENOS SEM1 SEPHS1 SEPTIN11 SH2D3C SH3GL2 SH3GLB1 SH3RF1 SIGIRR SLC14A1 SLC15A2 SLC16A4 SLC22A2 SLC30A6 SLC35E3 SLC4A11 SLC9B2 SLX4 SMAD5 SMOX SNAP25 SNRPC SNRPD1 SNRPD3 SOX21 SPCS2 SPG11 SPPL3 SRSF4 SSBP1 SSR3 STK36 STMN1 STRAP STX16 SUCLG1 SUMO1 SVEP1 TAF12 TAF13 TAF7L TAGLN3 TBC1D2B TBC1D5 TCEA2 TENM1 TERF2 TET1 TFAM TFDP1 TGFBR3 TIFA TIMM17A TIMMDC1 TKFC TLNRD1 TM2D1 TM4SF19 TMEM14A TMEM178B TMEM18 TMEM185A TMEM213 TMEM263 TMPRSS6 TNFRSF9 TNRC18 TNRC6A TPI1 TPM4 TPMT TRAF1 TRAF3 TRAF6 TRMT10A TRMT2B TSC22D1 TSG101 TSTD2 TTC12 TTC34 TTLL1 TVP23A TXN TXNDC17 TXNDC5 TXNL4B UAP1 UBE2G1 UBE2L3 UCHL5 UNC50 UNC79 UPRT URM1 USH2A USHBP1 UTP11 UTP15 UTP6 VANGL1 VBP1 VMP1 VOPP1 VWA1 VWA5B1 WASF2 WBP2NL WDR12 WRN WWOX XRCC6 YIPF1 YIPF3 YIPF5 YWHAE ZBTB8B ZCCHC14 ZDHHC3 ZMYM4 ZNF148 ZNF318 ZNF462 ZNF511 ZNF608

Column: 12864_2024_10573_MOESM2_ESM.xlsx-b_Gene_IDs-PAL_Salmon4
Genes (43): ABCA4 ACKR3 ACSL5 BCHE BSX CHAD CLIC6 CLTRN CNGA1 FHIP1A GPRC5C HPGDS ITGBL1 KCNJ13 KL LMX1A LMX1B MFRP MYB OFD1 OGN OTX2 PCP2 PDC PLCH1 PTGDR PTPRQ PTX3 RARRES1 RBM47 RLBP1 RRM2 SLC13A1 SLC13A4 SLC16A8 SLC6A20 TF TMEM140 TMEM72 TRIM45 TTR TYRP1 UPP2

Column: 12864_2024_10573_MOESM2_ESM.xlsx-b_Gene_IDs-PAL_Steelblue
Genes (117): AADAT AASDH ABCG2 ACOX3 ADD1 ADGRA3 AGA ANAPC4 ANKRD37 AP5S1 ARHGEF38 ASIC5 ATP10D BANK1 BTC C1QTNF12 CC2D2A CD38 CDS1 CENPC CEP135 CEP44 CFAP99 CHRNA9 CIMIP2A COMMD8 COQ2 CRYAA CSGALNACT1 CWH43 CYTL1 DAPP1 DCLK2 DCTD DKK2 EMCN ERI1 EVC EVC2 EXOC1L FAM149A FBXO47 FGB FGF20 FGFBP1 FGFBP2 FGL1 GABRB1 GALNTL6 GAR1 GIMD1 GRXCR1 GTF2E2 GUCA1C GUF1 HELQ HELT HEPH HGSNAT HOPX HTRA3 IL15 KLB LIAS LRP2BP LRPAP1 LYAR MGARP MRPL1 MTTP NAAA NCAPG NFKB1 NOP14 NPY1R NPY2R NPY5R NUDT9 OCIAD2 PACRGL PDGFRL PDLIM5 PGM2 PI4K2B PLA2G12A PLK4 POLR1A POMK PPA2 PPM1K RBM46 RELL1 RFC1 RHOH RNF4 RRH SARAF SCFD2 SCLT1 SEPSECS SGCB SH3BP2 SHISA3 SMIM18 SMIM19 SRD5A3 STX18 TACC3 TDO2 TEC THAP9 THNSL2 TMEM154 TNIP2 TUSC3 ZCCHC4 ZGPAT

Column: 12864_2024_10573_MOESM2_ESM.xlsx-b_Gene_IDs-PAL_Ivory
Genes (70): ADGRG1 AMFR APRT ARL2BP ATP6V0D1 B3GNT9 BBS2 BCO1 CAPNS2 CBFB CCDC102A CCKAR CDH13 CENPN CIDEC CMTR2 CTRL DRC7 ELMO3 EMC8 EXOSC6 FAAP24 FANCA FASTKD2 GHRHR GINS3 GPT2 HSD11B2 HSDL1 HSF4 IL17C KATNB1 KLHDC4 KLHL36 LONP2 LPCAT2 MBD3 MBTPS1 MEAK7 MPHOSPH6 MTHFSD NAT1 OGFOD1 ORC6 PABPN1L PKD1L2 PNP POLR2C POP4 PPP1R3E PSKH1 RBL2 RFWD3 RYK SHCBP1 SLC12A3 SLC12A4 SLC38A8 SLC7A6 SLC7A6OS SNX20 TAT THAP11 TJP3 TMEM170A TRADD VPS35 WDR59 ZDHHC7 ZNF423

Column: 12864_2024_10573_MOESM2_ESM.xlsx-b_Gene_IDs-PAL_Darkorange2
Genes (65): ALDH5A1 AOAH BPNT2 BTBD7 CCDC40 CCN4 CEP192 CIBAR1 COLGALT2 CPQ CTNNAL1 DCDC2 DENND2D DTNA EDEM1 F13A1 F3 GABBR2 GASK1A GEM GFOD1 GPLD1 IVNS1ABP KCNH6 KIAA0319 KIF5C LACTB2 LAPTM4B LRP12 MAK MCUR1 METTL15 MRPS28 NIPAL2 NUDCD1 P3H3 POU1F1 PPP1R42 PRR15 RECK RHPN1 RIOX2 RNF149 RNF182 RPA3 RSPO2 RUBCNL SLC35B3 SLC35D1 SLC7A13 SRD5A1 STAU2 SUSD5 SYCP2L TAMM41 TCF24 TGS1 THOC1 TSNARE1 VPS41 VSX2 ZC3H3 ZFAND1 ZHX1 ZNF804B

Column: 12864_2024_10573_MOESM2_ESM.xlsx-b_Gene_IDs-PAL_Paleturquoise
Genes (127): ACE2 ADRB1 AGL AGR3 ANKRD13A AOC1 ARF3 B4GALNT4 B4GALT2 BNIP2 BTBD10 CACNG3 CCSER2 CERK CHMP7 CHST1 CLCN7 CLTB COBLL1 CRTAC1 CTXN1 DCTN4 DGKK DND1 DTWD2 EED EFNA3 ENGASE ENTREP2 ERLIN1 EXOC3L1 FAS FBXL5 FBXO8 FBXW5 FDX1 FEM1A FER FEZF2 FJX1 FLOT1 FOXP1 FOXP2 GART GATA5 GLI1 GPI GZF1 HCN3 IL6ST KANSL1L KAT2A KIF27 KIRREL3 KLHL21 LARGE2 LNX1 LRRCC1 LRRN2 LRRTM1 MAN1C1 MAP2K1 MAPK8IP1 MMP15 MMS19 MPHOSPH9 MTSS2 NCF1 NKX2-8 NPDC1 OPN3 P2RX1 PCSK5 PDSS1 PHF24 PIWIL2 PLA2G12B PLCXD3 PLIN2 PLPBP POLR3E PROX1 QKI RBL1 RBMS3 RGS14 RNF123 ROCK1 ROGDI RTEL1 RTN4RL2 SARM1 SART3 SCML4 SCN3B SEMA4A SEPTIN12 SEZ6L SH2D4A SIAH2 SLC22A31 SLC2A11 SLC30A3 SLC35A3 SLC35G1 SLC38A12 SLC38A7 SMIM32 SQOR STK3 STRIP1 STX2 TESK1 TGDS TIMP2 TMEM121 TMEM198 TMEM59L TWF2 UBE4A UNC5A USP44 USP5 WDR81 ZDHHC9 ZNF800 ZNRF1

Column: 12864_2024_10573_MOESM2_ESM.xlsx-b_Gene_IDs-PAL_Lightsteelblue1
Genes (68): ACP5 ADAT2 ANKRD6 ASB3 ATP1B4 CAPN11 CCN6 CDC50A CEP43 CEP57L1 CFAP36 CGAS CNIH3 CRNKL1 CYRIA DAO DYNC2LI1 E2F6 EHHADH ERICH1 EZR FAM161A FBLN7 GGACT GLP1R GLT1D1 GSX1 GTF2A1L GUCY2C HERPUD1 IFNGR1 IL20RA IL22RA2 KCNK17 KHDRBS2 KIAA0586 KIZ LCLAT1 LDAH MGME1 MKKS MMUT MSH5 MTARC2 MTIF2 OVOL1 PDSS2 PNLDC1 POLR3F PRIM2 PRKN PSMB1 SANBR SERAC1 SERINC1 SLC25A27 SLX4IP SNX8 SPATA17 SRBD1 TENT5A TMEM119 TRDN TRUB2 TSNAX TTC32 TUBE1 WDR35

Column: 12864_2024_10573_MOESM2_ESM.xlsx-b_Gene_IDs-PAL_Plum2
Genes (49): ACAT2 BCKDHB BPNT1 CCR6 CENPW COLEC11 DDX1 DHRS7C DRC5 DTL FBXO28 FRK GABRR1 GFRAL GJB7 GNG4 GTF2H5 HPCAL1 IAH1 IYD MANEA MAP3K21 MOCS1 MPZL2 NBAS NFKBIE NT5DC1 NUP133 PEX3 PPIL4 PPP1R14C QRSL1 RNASET2 SAMD3 SESN1 SH3YL1 SLC28A3 SLC3A1 SMAP1 SNX3 SOD2 TAAR1 TAF1A TNFSF15 TP53I3 TRAPPC3L UFL1 WDR27 ZC3H12D

Column: 12864_2024_10573_MOESM2_ESM.xlsx-b_Gene_IDs-PAL_Purple
Genes (313): ABCC9 ABI3BP ABLIM1 ACACB ACTG2 ADAM12 ADAMTS2 ADGRA2 ADGRD1 AEBP1 AHNAK2 ALX4 ANGPT4 ANGPTL2 ANTXR2 ANXA1 ANXA5 ANXA6 ARHGAP28 ARHGAP40 ARRDC4 ATP2C2 ATP6V0A2 B4GALNT3 B4GALT5 BBS7 BMP3 BMP4 BNC2 C1QTNF1 C1QTNF7 C7 CAPN9 CASR CASS4 CAST CCDC3 CCDC78 CCN3 CD9 CD99 CDC40 CDHR5 CENPP CEP19 CFAP53 CHRDL1 CLDN16 CLIC4 CMTM3 CNN3 COL15A1 COL1A1 COL1A2 COL20A1 COL3A1 COL6A1 COL6A2 CPED1 CPXM2 CPZ CRABP2 CRIP1 CRLF1 CRYGS CTDSPL2 CTNNA1 CUBN CXCL12 CXCR5 CYS1 DCN DDR2 DDX25 DLL1 DMRTB1 DNAH12 DOCK5 DPYSL4 DR1 DSC1 DSE DSG2 DSP DUSP28 EBF3 ECM2 EDNRA EFEMP1 EHD3 EIF5A2 EPHX1 ESAM ESM1 EVA1B EYA4 FABP5 FAT2 FBH1 FBLN2 FBLN5 FBXL3 FBXO39 FGFR4 FHL5 FHOD1 FLCN FLNC FNDC1 FOXC1 FOXC2 FOXD1 FOXD2 FOXL1 FREM1 FRMD1 FZD2 FZD7 GATM GCNT3 GDF5 GFOD2 GJA1 GJB2 GPC4 GPR19 GPX8 GSN GUCA1B GUCY1A1 GYPC HEXA HGF HHIPL1 HORMAD2 HS2ST1 HSPG2 IBSP IFT172 IL22RA1 INTS12 ISLR ISM2 ISY1 ITGB1BP2 ITIH2 JAK3 JAM3 JUP KCNJ8 KDR KIF21A KIT KLHL10 KLHL4 KNG1 KREMEN1 KRT80 LAMA1 LAMA2 LAMC1 LAMC3 LCN15 LDLRAP1 LEPR LGALS3 LIMS2 LONRF1 LOX LOXL2 LPP LTBP2 LUM LYRM1 MANBA MCF2 MDFIC MEOX2 MFAP5 MICAL2 MKRN2 MMEL1 MMP2 MRC2 MSC MST1 MSX2 MXRA5 MXRA8 MYC MYOF MYOT NHSL3 NID1 NID2 NTMT2 NUDT4 OCSTAMP OLFML3 ONECUT3 OSR1 PANX3 PAPLN PBK PCDH18 PCSK6 PDLIM1 PDPN PDZK1IP1 PERP PGD PHLDB1 PI15 PID1 PITX3 PKN3 PKP1 PKP2 PKP4 PLA2G4A PLEKHG4 PLN PMP22 PNPLA7 PRDM5 PRDM6 PRKG1 PRRX1 PRRX2 RAB11FIP1 RASSF8 RBPMS2 RNF212B ROBO3 RREB1 SCIN SCN4A SCUBE2 SCUBE3 SDK1 SEMA3B SEMA3C SERPIND1 SERPINF1 SERPINH1 SFRP1 SGCG SIX1 SIX2 SIX4 SLC13A3 SLC16A10 SLC16A12 SLC19A1 SLC1A1 SLC25A16 SLC26A1 SLC26A5 SLC26A7 SLC2A9 SLC38A4 SLC39A8 SLC45A2 SLC5A11 SLC5A5 SLC6A4 SLC7A11 SMOC2 SNAI1 SOCS3 SOD3 SS18 STAB1 STRA6 TBX15 TBX18 TBX20 TBX22 TC2N TCAF2 TFAP2A TFAP2B TGM2 THBS1 TIMP3 TLR4 TMEM37 TMPRSS9 TNC TNFAIP8 TNS2 TP73 TRAM2 TRPC3 TRPV4 TSPAN18 TTC29 TWIST1 TXNIP UBE2T USP13 VILL VIM WDR86 WFIKKN2 WNT6 WNT7B XDH ZAR1 ZFP36L1 ZGRF1 ZIC1 ZIC3

Column: 12864_2024_10573_MOESM2_ESM.xlsx-b_Gene_IDs-PAL_Lightyellow
Genes (220): ABTB1 ACBD5 ACOD1 ACVR1B ADARB1 ADORA2A AFF3 AGTPBP1 AREL1 ARHGAP5 ARHGEF6 ARL5A ARPC5 ARPP19 ASAP1 ATOH8 ATP2B2 BAG5 BMERB1 BOK BTBD8 C2CD5 CAB39L CACNA1G CACNB4 CAMK4 CAMTA1 CANT1 CC2D1B CCDC59 CHM CLSTN2 CLVS2 COG6 COLEC10 COTL1 CRKL DCLK1 DCLK3 DENND5B DHH DIP2A DIP2B DKK3 DLD DLG1 DNAJC15 DPYSL5 DRC2 DUSP7 ECI2 EEF1A1 ELAVL4 ELK4 ELOC EPS15 F2RL1 FAM135A FAM13C FAM20A FAR1 FBXL17 FBXO32 FLT1 FMN2 GABRB2 GAS1 GEMIN8 GNAL GNB1 GNB5 GOLPH3 GPBP1 GPR146 GPR158 GPR88 GRAMD1B GRIK2 GRIP2 GRK4 GTF2F2 HDAC9 HIPK1 HIVEP2 HMGXB3 HTR2C IGFBP2 IL16 IL34 IQSEC3 JUN KBTBD2 KBTBD3 KCNK1 KCNK12 KCNS2 KDM8 KLHL13 KMT5A LIMK2 LRP1B LRRK1 LSM11 LSM14A LSM3 LUZP1 MAL2 MAP3K13 MAP3K7 MAP4K5 MAP7D2 MAPK6 MAPK9 MARCKSL1 MARK1 MARK3 MCOLN3 MGAT4B MYCL MYO1B MYO5A NEBL NECAB2 NETO1 NLK NPRL3 NR3C1 ODC1 OSBPL11 OSBPL6 OSBPL8 OXR1 P4HB PACSIN2 PAK1 PALLD PANK1 PAQR9 PDCD2 PDE7A PDZRN4 PHACTR1 PHF14 PHGDH PIK3IP1 PITPNC1 PLCD3 PLPPR3 PPIL2 PPP2R2C PPP4R2 PPP4R3A PREPL PRKCA PRKD3 RAB39B RAP2B RAPGEF4 RASGEF1C RCAN2 RGS19 RGS8 RIMS1 RLIM RMND5A RNF139 RYR2 SCML2 SCN8A SCRT1 SEMA3A SEMA4B SFXN1 SIK2 SLC25A10 SLC25A46 SLC30A9 SLC38A1 SLC38A2 SLC41A3 SLC45A4 SMARCAL1 SMS SNTG1 SNX25 SOS1 SOX13 SPAG16 SST STK24 STK26 STK39 STRBP STXBP6 SYT9 TANC1 TBC1D22A TBK1 TLK2 TLN2 TMSB4X TPBGL TRAPPC13 TRHDE TRIOBP TTLL7 UBE2W UBE3A USP31 VASN VDAC2 VGF VPS4B WNT5A WWP1 YAF2 YJEFN3 ZDHHC17 ZNF839 ZNRF2

Column: 12864_2024_10573_MOESM2_ESM.xlsx-b_Gene_IDs-PAL_White
Genes (157): ABCA3 ABCB9 ABR ACTR1A ANKRD13C ANO8 AOPEP ARNT ASTN2 ATG9A ATP6V0A1 ATXN7L3 B3GAT1 BCL11B BCORL1 BHLHE22 BLTP2 C1QTNF3 CAPN15 CARMIL2 CBARP CDK12 CDKN2C CELF3 CERS1 CIRBP CLK2 CORO2B CSNK1G2 DECR2 DHX38 DNAJC6 DSTYK DTNB DVL3 EFNB2 EPB41L1 EPHB1 ERP27 ETNK2 ETV5 EXTL3 FBXO41 FBXO42 FGF9 FRMD5 FYTTD1 GALNT13 GANAB GATAD2B GC GGA1 GRIN2C GTPBP10 HAT1 HAUS6 HDAC2 HHIPL2 HIP1 IRF2 KCNN1 KCNS1 KIF1A KLHL18 KNOP1 KSR2 LEPROT LRFN5 MAP1S MED28 METTL8 MIB2 MTF1 MTMR3 NAA50 NCKIPSD NFE2L2 NFIA NIPAL3 NLGN3 NSG2 OPCML OSBP2 OSGIN2 PAK6 PCYT1B PDE4DIP PIBF1 PITPNM1 PLA2G10 PMM1 PPIP5K1 PPL PPP6R2 PRKCB PSMD14 RAB11FIP3 RALGDS RAMP3 RASGRF1 RBM48 RDH10 RHBDD1 RMC1 RMND1 RNASEH2B RPAP2 RPTOR SCAP SELENON SEMA4G SERTAD4 SETD2 SH2B2 SH3BP5 SIAH1 SLC25A12 SLC25A42 SLC7A5 SLC9A5 SMAD7 SMARCA4 SMCR8 SNX27 SOX4 SPEG SRD5A2 SRF SRP54 ST3GAL3 SV2A SYK SYNGR3 SYVN1 TBC1D22B TBCD TLCD3A TLE3 TMEM121B TMEM201 TMEM271 TMEM63B TOGARAM1 TOX3 TP53INP1 TRIM9 TRMT11 UBE3B UNC13A VPS4A WDTC1 XKR7 XPO6 YTHDF2 ZNF142 ZNF609 ZNRF3

Column: 12864_2024_10573_MOESM2_ESM.xlsx-b_Gene_IDs-PAL_Salmon
Genes (208): AAMDC AASDHPPT ADPGK ADPRHL1 ANKRD42 ANKRD49 APLNR ARHGAP20 ARL11 ARL13B ASMT ASMTL BEND2 BRCA2 C1R CASQ2 CBY2 CCDC138 CCDC82 CCDC83 CCDC89 CCDC90B CD58 CD80 CDADC1 CDC16 CEP126 CEP63 CFAP44 CFAP91 CKAP2 CLCN1 CLDN10 CLN5 CNGA3 CNMD COL4A1 COL4A2 COLQ COMMD6 CRACDL CRACR2A CRYL1 CTC1 CTPS2 CTSC CUL4A DAGLB DCUN1D2 DDIAS DDX10 DEUP1 DHRS12 DLG2 DNAJB13 DOCK9 ECRG4 EDAR EEF1AKMT1 EGFL6 ELMOD1 EMG1 ENDOD1 EPHA1 EPHA3 ESD EXOSC8 EXPH5 F2RL3 FAM124A FHL2 FOXJ2 FOXM1 FSTL1 GABRA5 GAS6 GDPD5 GJA3 GLRA2 GNB3 GPC5 GPC6 GPHRB GPR143 GPR15 GPR183 GRAMD1C GSTK1 GTF2E1 GYG2 HGD HHLA1 HSD3B1 IL18R1 IL1R1 ING1 ITFG2 KCNRG KLF12 LAD1 LHFPL6 LRRC58 LYG2 MAB21L3 MALSU1 MAN1A2 MBTPS2 ME3 MED17 METTL16 MICU2 MIPEP MRE11 MRPL57 MSL3 MTIF3 MTMR2 MTMR6 MTRF1 N4BP2L2 NALF1 NARS2 NCAPD2 NECAP1 NEK3 NHLRC3 NPBWR1 NSUN3 NUDT15 NUFIP1 NYX P2RY8 PANX1 PCCA PCDH8 PCDH9 PCID2 PDCL3 PGR PIGA PINK1 PNPLA4 POGLUT3 POPDC2 PPP2R3B PRCP PRKX PROS1 PROZ PRSS2 PRSS23 PUDP QTRT2 RAB39A RABL3 RBBP7 RCBTB1 RFC3 RGCC RHNO1 RNF17 RNF6 RUFY4 SCNN1A SERTM1 SFRP4 SGCA SHROOM2 SKA3 SLC35F2 SLC67A2 SLC6A1 SLC9A7 SLC9D1 SLITRK5 SLITRK6 SMAD9 SPATA13 SPDEF SPICE1 SPRYD7 ST6GALNAC2 STS TAF1D TBC1D4 TBC1D8 TCEANC TEAD4 TEX30 TM9SF2 TMEM123 TMEM139 TMEM182 TNFRSF19 TNFRSF1A TRPC6 TUBGCP5 UFM1 UGGT2 USP35 VEGFD VPS36 VTCN1 VWA8 WASF3 WIZ ZRSR2 ZYX

Column: 12864_2024_10573_MOESM2_ESM.xlsx-b_Gene_IDs-PAL_Lightcyan1
Genes (63): ACSL6 BEAN1 BNIP1 CAMLG CCNG1 CDHR2 CPEB4 CREBRF DIS3L2 DOK3 EIF4E1B EMILIN1 ERGIC1 FAXDC2 FNDC9 FNIP1 GABRA6 GATA6 GIPR GNPDA1 GPX3 HMGCS2 HMMR HNRNPAB HTR4 IGFALS IL12B ITGB1 JADE2 KCTD16 KIF20A LARS1 MCM8 MEIKIN MFAP3 MRNIP MRPL39 NME5 NUDCD2 PCBD2 PDLIM4 PHYKPL POU4F3 PTTG1 RAD50 RARS1 RNF14 SACK1G SLC22A4 SLC25A48 SLC26A2 SLC34A1 SOWAHA SOX2 SPDL1 STARD10 STING1 STK32A TXNDC15 UPK1B WDPCP ZCCHC10 ZSWIM1

Column: 12864_2024_10573_MOESM2_ESM.xlsx-b_Gene_IDs-PAL_PLum1
Genes (69): AARS2 ABCC10 AKAP12 ANGPT2 ARMC2 ASRGL1 B3GALNT2 B3GAT2 CALHM4 CCNC CDC6 CEP162 CFAP206 CMTR1 COL21A1 COL9A1 DISC1 DONSON DRC8 ELP3 EPM2A ERMARD FAM228B FAM89A FBXL4 FUT9 GCFC2 GEN1 GJE1 HDDC2 HHAT HINT3 HSP90AB1 IRAK1BP1 MATN3 MCM9 MCPH1 MRAP2 MRPS18A MSGN1 MYCT1 NOX3 OSTM1 PCMT1 PIGM PPP1R21 PRRG4 RAB32 RARS2 RD3 RSPH9 RWDD2A SF3B5 SLC17A5 SLC18B1 SLC22A16 SMPDL3A SPRTN STARD8 STXBP5 SUPT3H SWI5 SYCE2 TDRD6 TRAF3IP2 TSTD3P TTC27 TULP1 UBE3D

Column: 12864_2024_10573_MOESM2_ESM.xlsx-b_Gene_IDs-PAL_Brown4
Genes (94): ALDH7A1 ANKRD17 ARHGAP32 ARHGEF12 ARID3B ASAH1 ASH1L ATP6V0E1 CAMK2A CASKIN1 CCN5 CDO1 CETN3 CHCHD3 CHD4 CHD6 CNBP CREBBP CRELD2 CRTAP CSMD2 CYFIP2 DAB2IP EBAG9 EIF3A EIF3M EIF4G3 FAM193A FBXO38 FOXO3 GALNT17 GHITM GIGYF2 GOLGA7 GPATCH8 IFFO2 KMT2D LRP1 LYRM7 LZTS3 MACF1 MAPK4 MEF2A METTL9 MPRIP MRPL42 MRPS18C NCS1 NMD3 NOP58 NSF OTUD3 PALB2 PITPNM2 PLEKHA6 POLG POLR2A POMP PRPF8 PRRC2C PTPA PURG RASL12 RBBP6 RHOA RPL22L1 RPN2 SARDH SBDS SEC11A SELENOM SIN3A SLC15A1 SLC35A5 SON SPEN SPTAN1 STMN2 STXBP5L THG1L TIAM1 TMEM59 TOP2A TPR TRARG1 TSC22D2 UBR4 WDR6 WNK2 XRN2 YBX1 ZC3H11A ZFHX3 ZNF638

Column: 12864_2024_10573_MOESM2_ESM.xlsx-b_Gene_IDs-PAL_Greenyellow
Genes (262): ABCC5 ABHD17A ADAMTS12 ADGB ADGRV1 AFDN AGO2 AHI1 AK9 AKAP1 AMMECR1 ANKRD55 ANKS6 ARB2A ARGLU1 ARPP21 ATAD5 ATG4B ATXN7L1 B3GALT6 BAP1 BMAL2 BTAF1 BZW1 CARF CASP2 CCDC66 CCL20 CCNL2 CCNT2 CDC14B CEBPZ CEMIP2 CEP290 CEP78 CEP85L CHPF CHPF2 CHST4 CHUK CLK4 COL12A1 COL24A1 COL27A1 CRAMP1 CREBZF CRYBA4 DDX3X DDX5 DGCR6L DLAT DMRT1 DNAAF1 DNAJC16 DYSF DYTN DZIP1 EDRF1 EI24 ELAVL2 ELMOD3 EMC1 EPB41L4A EPHA7 ERCC6L2 ERN1 F5 FAM107A FANCB FBN1 FBXL22 FCHO2 FES FGD2 FNBP1L FRMPD1 GALNT7 GIPC3 GLIS3 GOLM2 GPR75 GREB1L GTF3C5 GTF3C6 HCFC2 HECTD2 HEMK1 HIVEP1 HNRNPH1 HOOK1 ICMT IGF2BP2 INTS6 INTU IPO13 IQGAP1 ITGA2 ITGB6 KBTBD13 KCNH1 KCNJ3 KHDC4 KIAA0319L KIAA0753 KTI12 LAMA4 LAMA5 LAMP3 LEP LHPP LUC7L LUC7L3 MAN2A2 MAP2K2 MBTD1 MCAM MED12 MELTF METAP1D MLLT10 MLXIP MMP17 MOS MPLKIP MSH4 MTF2 MYH9 MYO1E MYO9B NCOA3 NDRG3 NECAP2 NFE2L3 NFRKB NFS1 NKTR NNT NOS2 NPM3 NR3C2 NUP155 OGT OIT3 PAWR PCF11 PDIK1L PDLIM7 PECR PEDS1 PGAP2 PHACTR2 PHKA1 PHKB PIK3C2A PKD2L1 PKN2 PLAG1 PNISR POFUT1 POMT2 PROC PTBP2 PTPN13 PUM3 R3HDM1 RAB14 RAB41 RADX RASA2 RBMX REV1 REXO5 RGP1 RHBDD2 RIC1 RICTOR RIPK1 RMI1 RNPC3 RNPEP RRP36 RTN1 RYR3 SBNO2 SCN2B SDCBP SDE2 SEC23B SEC62 SEMA5B SETD9 SF3B1 SFPQ SFSWAP SHC3 SIDT2 SIRT1 SIRT3 SLC39A11 SLC7A1 SLC7A14 SLITRK3 SMCHD1 SMIM24 SNED1 SNX12 SP3 SPIRE2 SREK1 SRPRA SRRM1 SRSF11 SRSF2 SRSF5 SRSF6 STARD9 STON1 STX11 STXBP3 SUPT20H TARBP1 TBC1D31 TCERG1 TENM4 THOC2 TMC6 TMEM259 TMPO TNFRSF8 TNFSF11 TNPO2 TRA2A TRPV1 TTC21B TTLL4 TUT4 U2SURP UAP1L1 UBE2J2 UBN2 UCK2 USP45 USPL1 VAMP7 VGLL1 VPS26A VWA3A WHAMM WIPI2 WSB1 XIAP XPNPEP1 XPO4 XRN1 YTHDC1 ZBTB2 ZBTB34 ZCCHC8 ZFC3H1 ZFHX4 ZNF207 ZNF335

Column: 12864_2024_10573_MOESM2_ESM.xlsx-b_Gene_IDs-PAL_Thistle2
Genes (56): ABITRAM ALOX5AP ASCC2 ATP8B3 BLNK C1QB C1QC C3 CAPN3 CARD11 CCR5 CD2 CEBPA CMTM7 CSF1R CTSS CYSLTR1 EPCAM EPOP FBXO22 FERMT1 FYB1 GNGT2 GPR18 GPR34 GRAP IFI30 IKZF1 IRF8 ITGB2 KLHL6 KPNA4 LAPTM5 LCP1 LETMD1 LYN MPEG1 MYO1F NCF2 P2RY12 P2RY13 P2RY6 PLD4 PLEK PTAFR PTPN6 RUNX1 SASH3 SPI1 STAC3 SULT1C4 THEMIS TLR2 TREM2 UNC93B1 VSIR

Column: 12864_2024_10573_MOESM2_ESM.xlsx-b_Gene_IDs-PAL_Violet
Genes (103): ABCG5 ACSS1 ACYP2 ADGRG6 AKAP7 ALDH8A1 ALK ALKAL2 ANGEL2 APOD ATP6V1G3 BATF3 BBS12 BMP5 BPGM CALHM5 CCN2 CD109 CD93 CDK19 CENPH CENPQ CHAC2 CNPY3 COG2 COQ3 COQ8A CRIPT DDO EML4 EML6 ENPP3 ENTPD6 FAM162B GDF7 GGPS1 GPATCH11 GPATCH4 GPR137B GRHL1 HAO1 HBS1L HTR1B IRX4 ITGB1BP1 KIF25 KLHL31 LRP11 MALL MAMDC2 MAP1LC3C MMS22L MOXD1 MSH2 MSH6 MTFR2 MTRF1L MTX3 NMUR1 NOL10 NPHP1 NVL OGFRL1 OTOP2 PEX7 PM20D2 POLR1B POLR1C PRSS35 PSAT1 PUS10 QPCT RAD51AP2 RALGAPA2 RBM34 RHOQ RNASEH1 RNF8 RWDD1 SDHAF4 SF3B6 SGK1 SH3BGRL2 SH3TC1 SLC22A7 SLC35B2 SMC6 SMIM26 SMIM28 SNX9 SPATA22 SPTBN1 SRP9 SYNJ2 TATDN3 TBCC TBCE TBXT THBD TRIM54 TTK VRK2 ZBTB24

Column: 12864_2024_10573_MOESM2_ESM.xlsx-c_HUB_Genes-PAL_Floralwhite
Genes (20): AVPI1 EXOSC3 FAM204A FGFBP3 GDF2 GNA11 GOLGA7B KAZALD1 KIF11 MRPL43 OGDHL PLAC9 PPIF PPP1R3C PYROXD2 RRP12 SFR1 SFRP5 SFXN2 SORCS1

Column: 12864_2024_10573_MOESM2_ESM.xlsx-c_HUB_Genes-PAL_Saddlebrown
Genes (50): AFAP1L1 AIF1L APOH ARHGEF4 BARX2 BCAS1 CARNS1 CD151 CDH19 CLDN11 CNP DAAM2 EGFLAM ELOVL1 ENPP6 ERMN FA2H FGFR2 GAB1 GLIPR2 GPR62 HAPLN2 IL12RB1 INHBB KIAA0040 KIAA1210 LCAT LGR5 LPAR1 MBP MYRF NIBAN1 NINJ2 NKX6-2 PIK3CB PLP1 PPP1R16B PRAG1 RAP1A RASGRP3 REEP3 S100B SLC6A9 SOX10 SPECC1 TMEM125 TMEM63A TSPAN2 UGT8 VAMP8

Column: 12864_2024_10573_MOESM2_ESM.xlsx-c_HUB_Genes-PAL_Blue
Genes (161): ACVR2A ADCY5 ADCY8 AIFM3 AJAP1 ARHGDIB BDNF BHLHE41 C1QL3 CACNA1H CACNG4 CACNG5 CALB1 CAMK1G CD164 CDH11 CDH2 CITED2 DCBLD1 DEXI DGKZ DHRSX DISP2 DLG3 DLX6 DPYSL3 DRD2 EBF1 EFCAB14 EPHA10 EPHB3 EPHB6 ETV1 FAM53A FAM81A FLRT3 FOSL2 FST FSTL4 FZD4 GAP43 GDPD4 GJB1 GNG2 GPD1 GPSM1 HNF4A HS3ST2 HS3ST4 HVCN1 IGFBP5 IL1RAP INHBA INKA2 INSR IRS1 IRS2 ISL1 ITPR3 JPH2 KCNH5 KCNH7 KCNMB2 KCNV1 KDF1 KLF15 KLHL1 LARGE1 LHX9 LIPG LMO4 LRP5 LSAMP MAFK MEI4 MMD MME MPPED1 MPPED2 MSTN MXD4 MYBPH MYL2 NCOR2 NDNF NEO1 NEXN NFATC1 NKX6-1 NMBR NPR2 NPTXR NR4A2 NR4A3 NXNL2 OSBPL9 OTULINL PCDH20 PCP4 PDE10A PDE2A PDE7B PLD1 PLEKHS1 PLXND1 PPARG PPEF1 PPM1J PRICKLE2 PTER PTPRF PTPRS PTPRU RALYL RASGRP1 RBM20 RD3L RGS10 RGS12 RHOC ROBO1 RORB RS1 RSU1 RTN4RL1 SATB1 SATB2 SCD5 SEMA5A SH3RF2 SIAH3 SKOR1 SLC18A2 SLC35A1 SLC6A7 SLC8A1 SLITRK1 ST8SIA2 STRIP2 STUM SULF1 SYNDIG1L SYT17 TBC1D2 TBC1D30 TES THBS2 TMEM200B TMEM215 TMEM233 TMEM272 TMEM61 TMEM74B TP53I11 TSHZ1 TSHZ3 UCHL1 UTRN ZEB2 ZMAT4 ZMPSTE24

Column: 12864_2024_10573_MOESM2_ESM.xlsx-c_HUB_Genes-PAL_Darkolivegreen
Genes (15): AGMO ASTE1 COBL DPY19L1 FASTKD3 HACL1 ITGA9 NPHP3 NRSN1 ST8SIA6 TMEM158 TUBB6 TXNL4A ULK4 VWC2

Column: 12864_2024_10573_MOESM2_ESM.xlsx-c_HUB_Genes-PAL_Darkturquoise
Genes (40): ADORA3 ANKFN1 ATP2A3 CDH8 CHL1 CHRM5 EDA2R FRMPD3 GRM1 ID2 IGF1R IKZF2 IRAG1 KCNG3 KCNK10 KIF26B LCORL MET MOB2 MRPS22 NOL4 NOS1 NRP1 PALM2AKAP2 PCDH17 PGM5 PLXNA4 PLXNC1 PTGFRN RHBDL3 RUNX2 SGSM1 SHISA6 TLL1 TMEM275 TOX TRIM36 TRPC5 UNC5D VAT1L

Column: 12864_2024_10573_MOESM2_ESM.xlsx-c_HUB_Genes-PAL_Darkgreen
Genes (23): ALDH1L2 APAF1 BICD1 CENPM COG5 DEPDC4 DMC1 HELB IFT56 NRCAM POLR3H REP15 SEC61A2 SLC25A3 SLC37A3 ST13 SYCE3 SYCP3 TPRKB TWF1 TXNRD1 XPNPEP3 ZCRB1

Column: 12864_2024_10573_MOESM3_ESM.xlsx-b_Gene_IDs-OT_Salmon
Genes (154): ACSS3 ADAMTS7 ADCK2 ADSL APAF1 APPL2 ASCL4 ASZ1 BRAF C1QTNF6 CBY1 CCDC107 CCT2 CELSR1 CENPM CHPT1 CHRM2 CLRN1 CMAS COG5 CPM CPNE8 CREB3L2 CYREN DBX2 DEPDC4 DMC1 DUS4L EEIG2 ELK3 ERP27 ETFBKMT FAABTP FASTKD5 FBXO7 FGF6 FOXRED2 GCAT GLIPR1 GPR37 GPR85 GRAP2 GTSE1 GXYLT1 HAL HEBP1 HELB HMGA2 IAPP IFT27 IFT56 IL2RB INTS13 IQGAP3 ITPR2 KCNMB4 KDELR3 KIAA0930 KIN LAMB4 LGR5 LIPT1 LLPH LMOD2 LSMEM1 LTA4H MAP6D1 MCM10 MCM5 MED21 METAP2 METTL25 MICALL1 MIEF1 MTERF2 NAGA NCF4 NDUFA12 NDUFB2 NFAM1 NFYB NOL12 NTF3 NUP37 OTOGL PAH PARVG PDE6H PDXP PHETA2 PHLDA1 PHYH PICK1 PLA2G6 PMCH POLR3B POLR3H PPHLN1 PRDM4 PTX4 PUS7 PVALB PYROXD1 RASD2 RECQL REP15 RIC8B RINT1 RXYLT1 SAMM50 SEPTIN3 SERHL2 SLC25A3 SLC25A51 SLC37A3 SMIM30 SNU13 SOCS2 SPAM1 SREBF2 SSTR3 ST13 STAB2 STK38L SULT4A1 SUOX SYCE3 SYCP3 TAB1 TBXAS1 TCP11L2 TEF THAP5 TMBIM4 TMEM117 TOM1 TOMM22 TPRKB TRABD TRIM24 TSPO TTLL1 TTLL12 TWF1 VWF WASL WDR64 WEE2 WNT2 XPNPEP3 YARS2 YEATS4 ZCRB1 ZNF277

Column: 12864_2024_10573_MOESM3_ESM.xlsx-b_Gene_IDs-OT_Thistle1
Genes (34): ADGB AGBL2 ANKRD66 ANXA2 CAPSL CCDC166 CCDC17 CCDC170 CDHR3 CERKL CFAP46 CFAP47 CYP11A1 DNAAF6 DNAH1 FOXJ1 FRMPD2 IRAK2 LRGUK LRP2 LRRC43 LRRIQ1 MDH1B MLPH ODAD2 PAWR RFX2 RGS22 SFT2D2 SLCO4C1 SMIM35 SPEF1 SPEF2 TP73

Column: 12864_2024_10573_MOESM3_ESM.xlsx-b_Gene_IDs-OT_Lightyellow
Genes (114): AGRP ALDH1A1 BSX CACNG2 CAPN3 CARTPT CCKAR CGA CHRNA3 DBH DDC DLX3 DMRT3 DMRTA2 DRGX FAM3D FAM76A FERD3L FEV FEZF1 FGR FOXA1 FOXA2 FOXD3 GAL GCH1 GDPD5 GJB1 GJB7 GLRA1 GPR22 GRIN2C GTF2H1 HESX1 HMX2 HMX3 HOXA1 HOXA2 HOXA3 HOXA4 HOXA5 HOXB2 HOXB3 HOXD3 HOXD4 IER3IP1 ISL1 ISL2 KLHDC7A LBX1 LDLRAP1 LHX3 LHX4 LMO1 LMX1B LRATD2 LRRC38 LZIC MCIDAS MLIP MME MYF5 NBN NKX2-1 NKX2-4 NKX6-1 NMU NOX4 NPVF NR2E1 NTN1 OTP PARD6G PAX2 PCYT1A PDYN PHOX2A PHOX2B PITX2 PITX3 PLEKHS1 PPP1R3A PSCA PTGFR QPRT RAB9B RASL11A RASSF6 RET RTN4RL1 SERPINE3 SIM1 SKOR1 SLC10A4 SLC17A8 SLC18A2 SLC6A2 SLC6A4 SLC6A5 SPX STK39 STKLD1 SYNJ2 TASP1 TFAP2D TH TLX3 TPH2 TRIM55 TUBB6 USP1 UTS2 VSX2 WNT4
